Paper: PMC7910218 (part 1 of 2)
Source: Rummagene, which extracts columns of genes from supplementary tables. Genes are given as human symbols even where the study used another organism, and not in the table's order.

Column: 41380_2019_436_MOESM2_ESM.xlsx-Foglio1-Unnamed_0
Caption: Bacterial glycerol stock (MISSION library, Sigma; Supplementary Table **S1**)  Supplementary Table S1
Genes (42): ADNP ANK2 ARID1B ATP2A2 BCL11A C4A CACNA1C CACNA1D CACNA1I CACNA2D3 CACNB2 CHD8 CNTNAP2 CSMD1 CTTNBP2 DRD2 DYRK1A FMR1 GABRB3 GRM3 KATNAL2 KCTD13 KMT2C KMT5B KYNU MECP2 MIB1 NLGN1 NRXN1 POGZ PTEN RELN SCN2A SETD1A SHANK3 STXBP1 STXBP5 SYNGAP1 TBR1 TCF4 TOP3B VIPR2

Column: 41380_2019_436_MOESM5_ESM.xlsx-Tbr1-Unnamed_0
Caption: samples, 2570 in Tcf4 knockdown samples, and 2561 in Top3b knockdown samples (Supplementary Table **S4**)  Supplementary Table S4
Genes (1967): AACS AAK1 AARS1 ABAT ABCB7 ABCD3 ABCF1 ABHD10 ABHD12 ABHD6 ABI1 ABI2 ABR ACAA2 ACAD9 ACADL ACADM ACADSB ACADVL ACAT1 ACAT2 ACBD3 ACBD6 ACIN1 ACLY ACO2 ACOT1 ACOT13 ACOT2 ACOT7 ACOT9 ACOX1 ACP1 ACP2 ACSF2 ACSF3 ACSL1 ACSL4 ACSL6 ACTB ACTBL2 ACTG1 ACTG2 ACTN1 ACTN4 ACTR10 ACTR1A ACTR1B ACTR2 ACTR3 ADAM22 ADAM23 ADAP1 ADD1 ADD2 ADD3 ADH5 ADK ADO ADPRH ADSL ADSS2 AFAP1 AFG3L2 AGAP1 AGAP2 AGAP3 AGFG1 AGK AGPAT1 AGPAT3 AHCY AHCYL1 AHCYL2 AHSA1 AIFM1 AIMP1 AIMP2 AIP AK1 AK2 AK3 AK4 AK5 AKAP5 AKR1A1 AKR1B1 AKR1E2 AKR7A2 ALAD ALB ALCAM ALDH18A1 ALDH1B1 ALDH1L1 ALDH1L2 ALDH2 ALDH3A2 ALDH4A1 ALDH5A1 ALDH6A1 ALDH7A1 ALDH9A1 ALDOA ALDOC ALG2 AMPD2 AMPH AMZ2 ANK2 ANKFY1 ANP32A ANP32B ANP32E ANXA2 ANXA5 ANXA6 ANXA7 AP1B1 AP1G1 AP1M1 AP1S1 AP2A1 AP2A2 AP2B1 AP2M1 AP2S1 AP3B2 AP3D1 AP3M1 AP3S1 APEX1 API5 APMAP APOE APOO APP APPL1 APRT ARAF ARCN1 ARF4 ARF5 ARF6 ARFGAP1 ARFIP2 ARHGAP1 ARHGDIA ARHGEF7 ARL1 ARL3 ARL6IP5 ARL8A ARL8B ARMC1 ARMC10 ARMC6 ARMCX3 ARPC1A ARPC2 ARPC3 ARPC4 ARPC5 ARPC5L ARRB1 ASAH1 ASNS ASRGL1 ASS1 ATAD1 ATAT1 ATCAY ATG3 ATIC ATL1 ATP1A1 ATP1A2 ATP1A3 ATP1B1 ATP1B2 ATP1B3 ATP2A2 ATP2B1 ATP2B2 ATP5F1A ATP5F1B ATP5F1C ATP5F1D ATP5F1E ATP5ME ATP5MF ATP5MG ATP5MJ ATP5MK ATP5PB ATP5PO ATP6AP1 ATP6AP2 ATP6V0A1 ATP6V0C ATP6V0D1 ATP6V1A ATP6V1B2 ATP6V1C1 ATP6V1D ATP6V1E1 ATP6V1F ATP6V1G1 ATP6V1G2 ATP6V1H ATP8A1 ATXN10 AUH AVL9 BAG2 BAG6 BAIAP2 BASP1 BAX BCAT1 BCKDHA BCKDHB BCL2L1 BCS1L BDH1 BIN1 BLMH BPHL BPNT1 BRSK1 BSG BUB3 BZW1 BZW2 C1QBP C2CD2L C3 CAB39 CACNA2D1 CACNB1 CACNB3 CACYBP CADM2 CADM3 CADM4 CADPS CALB1 CALB2 CALM1 CALR CALU CAMK1D CAMK2A CAMK2B CAMK2D CAMK2G CAMK4 CAMKV CAND1 CANX CAP1 CAPN2 CAPNS1 CAPRIN1 CAPZA1 CAPZA2 CAPZB CARM1 CARS1 CASK CASP3 CAT CBR1 CBR3 CBR4 CBX3 CCDC47 CCT2 CCT3 CCT4 CCT5 CCT6A CCT7 CCT8 CD200 CD47 CD9 CDC37 CDC42 CDC50A CDC5L CDH2 CDIPT CDK5 CDS2 CELF1 CELF2 CELF4 CENPV CEP170 CFL1 CFL2 CHCHD3 CHMP1A CHMP2A CHMP7 CHP1 CIRBP CISD1 CKAP4 CKB CLASP1 CLASP2 CLCN3 CLCN6 CLINT1 CLIP1 CLIP2 CLPP CLPX CLTA CLTB CLTC CMAS CMPK1 CNDP2 CNN3 CNPY2 CNRIP1 CNTN1 COA3 COA7 COMT COMTD1 COPA COPB1 COPB2 COPE COPG1 COPS3 COPS4 COPS5 COPS6 COPS7A COPS8 COQ9 CORO1A CORO1B CORO1C COTL1 COX4I1 COX5A COX5B COX6C COXFA4 CPD CPE CPLX2 CPNE1 CPNE2 CPNE4 CPNE7 CRAT CRK CRKL CRMP1 CRNKL1 CROCC CRTAC1 CRYM CRYZL1 CS CSDE1 CSE1L CSHL1 CSK CSNK1D CSNK2A1 CSNK2A2 CSNK2B CSTB CTBP1 CTBP2 CTNNA1 CTNNA2 CTNNB1 CTNND1 CTNND2 CTSB CTSD CTTN CTTNBP2 CUL2 CUL3 CUL4B CUL5 CXADR CYB5A CYB5B CYB5R1 CYB5R3 CYC1 CYFIP1 CYFIP2 CYP46A1 CYP51A1 CYRIA CYRIB DAD1 DAP3 DARS1 DBI DBN1 DBNL DBT DCAKD DCLK1 DCLK2 DCTN1 DCTN2 DCTN3 DCTN4 DCTN5 DCUN1D1 DCX DDAH1 DDAH2 DDB1 DDOST DDT DDX1 DDX17 DDX39B DDX3X DDX42 DDX5 DDX6 DECR1 DERL1 DGUOK DHCR24 DHCR7 DHODH DHRS1 DHRS13 DHX15 DHX9 DIP2B DIRAS1 DIRAS2 DLAT DLD DLG2 DLG3 DLGAP4 DLST DMTN DMXL2 DNAJA1 DNAJA2 DNAJA3 DNAJB1 DNAJB11 DNAJC11 DNAJC3 DNAJC5 DNAJC6 DNER DNM1 DNM1L DNM2 DNM3 DNPEP DPM1 DPP10 DPP3 DPP6 DPYSL2 DPYSL3 DPYSL4 DPYSL5 DRG1 DRG2 DSTN DTD1 DTNA DTYMK DUSP3 DYNC1H1 DYNC1I1 DYNC1I2 DYNC1LI1 DYNC1LI2 DYNLL2 DYNLRB1 DYNLT1 ECHS1 ECI1 ECI2 EDF1 EDIL3 EEF1A1 EEF1A2 EEF1D EEF1E1 EEF1G EEF2 EFHD2 EFTUD2 EHD1 EHD3 EIF2B3 EIF2B4 EIF2B5 EIF2S1 EIF2S2 EIF3A EIF3B EIF3C EIF3D EIF3E EIF3F EIF3G EIF3I EIF3K EIF3L EIF4A1 EIF4A2 EIF4B EIF4E EIF4G2 EIF4H EIF5 EIF5A EIF6 ELAVL1 ELAVL2 ELAVL3 ELAVL4 ELOB ELP1 EMC1 EMC2 EMC4 EMC7 EMC8 EML2 ENO1 ENO2 ENOPH1 ENTPD2 ENTPD6 EPB41L3 EPDR1 EPHA4 EPHX1 EPM2AIP1 EPN1 EPN3 EPRS1 EPS15L1 EPS8 ERC1 ERGIC1 ERH ERI3 ERLEC1 ERLIN2 ERMP1 ERP29 ERP44 ESD ETF1 ETFA ETFB EWSR1 EXOC1 EXOC2 EXOC3 EXOC4 EXOC5 EXOC6B EXOC7 EXOC8 EXOG EZR FAAH FABP3 FABP5 FABP7 FADS1 FADS2 FAF2 FAM162A FAM169A FAM171A2 FAM177A1 FARP1 FARSA FARSB FASN FASTKD4 FAU FBXL16 FBXO2 FDPS FDXR FH FHL1 FIS1 FKBP1A FKBP2 FKBP3 FKBP4 FLOT1 FLOT2 FMR1 FN3KRP FSCN1 FSD1 FSD1L FUBP1 FUNDC2 FUS FXYD6 FYN G3BP2 GAA GABARAPL2 GABBR1 GABBR2 GABRA1 GABRA5 GABRB3 GABRG2 GAD1 GADD45GIP1 GAK GANAB GAP43 GAPDH GAR1 GART GATD1 GBA1 GCDH GCLC GCLM GDA GDAP1 GDAP1L1 GDE1 GDI1 GDI2 GDPD1 GET3 GFAP GFM1 GFUS GGA1 GIT1 GLB1 GLDC GLG1 GLO1 GLOD4 GLRX GLRX3 GLS GLUD1 GLUL GM2A GMDS GMFB GMPS GNA11 GNA13 GNAI1 GNAI2 GNAI3 GNAO1 GNAQ GNAS GNAZ GNB1 GNB2 GNB5 GNG2 GNS GOLM2 GOT1 GOT2 GPAA1 GPD1L GPD2 GPHN GPI GPM6A GPM6B GPRIN1 GPS1 GPSM1 GPX1 GPX4 GRAMD1B GRB2 GRIA1 GRIA2 GRIN1 GRIP1 GRK2 GRPEL1 GSK3A GSK3B GSR GSTA4 GSTM1 GSTM5 GSTO1 GSTP1 GSTZ1 GUCY1B1 GUK1 H1-0 H1-1 H1-2 H1-4 H1-5 H4C1 HACD3 HADH HADHA HADHB HAGH HARS1 HARS2 HDAC6 HDHD2 HDLBP HGS HIBADH HIBCH HINT1 HINT2 HINT3 HIP1R HK1 HMGB1 HMGCL HMGCS1 HMOX2 HNRNPA0 HNRNPA1 HNRNPA2B1 HNRNPA3 HNRNPAB HNRNPC HNRNPD HNRNPDL HNRNPF HNRNPH1 HNRNPH2 HNRNPH3 HNRNPK HNRNPL HNRNPLL HNRNPM HNRNPR HNRNPUL2 HOMER1 HP1BP3 HPCAL1 HPCAL4 HPRT1 HS2ST1 HSD17B10 HSD17B11 HSD17B12 HSD17B4 HSD17B7 HSD17B8 HSDL1 HSP90AA1 HSP90AB1 HSP90B1 HSPA12A HSPA13 HSPA2 HSPA4 HSPA4L HSPA5 HSPA8 HSPA9 HSPBP1 HSPD1 HSPE1 HSPH1 HTRA2 HYOU1 IARS1 IARS2 IDE IDH1 IDH2 IDH3A IDH3B IDH3G IDI1 IGLON5 IGSF3 ILF2 ILF3 IMMT IMPA1 IMPDH2 INA INPP1 INPP4A IPO4 IPO5 IPO7 IPO9 IQSEC1 IQSEC2 IRGQ IST1 ITFG1 ITGB6 ITM2B ITPA IVD KARS1 KBTBD11 KCNAB2 KCND3 KCNMA1 KCTD12 KHDRBS1 KHDRBS3 KHSRP KIF13B KIF21B KIF2A KIF3A KIF3B KIF5B KIF5C KIFAP3 KLC1 KLC2 KMT5C KPNA3 KPNA4 KPNB1 KRAS KRT1 KRT10 KRT14 KRT2 KRT5 KRT78 KRT79 KTN1 L1CAM LAMP1 LAMP2 LAMTOR1 LAMTOR3 LAMTOR5 LANCL1 LANCL2 LAP3 LARP1 LARS1 LASP1 LCLAT1 LCMT1 LDHA LDHB LETM1 LGALSL LIN7A LIN7C LMAN1 LMAN2 LMAN2L LMBRD1 LMNA LMNB1 LNPEP LONP1 LONP2 LRP1 LRPAP1 LRPPRC LRRC47 LRRC59 LSAMP LSM12 LSS LTA4H LXN LY6H LYPLA2 LZIC M6PR MACROD2 MACROH2A1 MACROH2A2 MAGED1 MAL2 MANF MAOA MAOB MAP1B MAP1LC3A MAP1LC3B MAP1S MAP2 MAP2K1 MAP2K6 MAP4 MAP6 MAPK1 MAPK15 MAPK3 MAPK8 MAPK8IP3 MAPRE1 MAPRE2 MAPRE3 MAPT MARCHF2 MARCKS MARCKSL1 MARK2 MARK3 MAT2A MAT2B MATK MATR3 MBLAC2 MCCC1 MCCC2 MCU MDH1 MDH2 ME1 ME2 MECP2 MECR MESD MEST METAP2 MFF MFGE8 MFN2 MGST3 MICOS13 MICU1 MIF MINK1 MINPP1 MLEC MMAB MMS19 MMUT MOB4 MOCS3 MOGS MPC2 MPDU1 MPP2 MPRIP MPST MRI1 MRPL1 MRPL11 MRPL12 MRPL21 MRPL28 MRPL37 MRPL38 MRPL4 MRPL45 MRPL46 MRPL49 MRPL58 MRPL9 MRPS16 MRPS17 MRPS21 MRPS22 MRPS23 MRPS26 MRPS27 MRPS28 MRPS31 MRPS9 MSN MT-ATP8 MT-CO1 MT-CO2 MT-CYB MT-ND1 MT-ND4 MTCH1 MTCH2 MTCL3 MTDH MTFR1L MTHFD1 MTHFD1L MTMR9 MTX1 MTX2 MVD MYDGF MYEF2 MYG1 MYH10 MYL12B MYL6 MYLK MYO5A NACA NAE1 NAGA NAGK NAMPT NANS NAP1L1 NAP1L4 NAPA NAPB NAPG NARS1 NAV1 NAXD NAXE NCALD NCAM1 NCAM2 NCDN NCEH1 NCK2 NCKAP1 NCLN NCOA5 NCS1 NCSTN NDEL1 NDRG1 NDRG2 NDRG3 NDRG4 NDUFA10 NDUFA11 NDUFA12 NDUFA13 NDUFA2 NDUFA5 NDUFA6 NDUFA8 NDUFA9 NDUFB10 NDUFB11 NDUFB3 NDUFB4 NDUFB5 NDUFB6 NDUFB8 NDUFB9 NDUFC2 NDUFS1 NDUFS2 NDUFS3 NDUFS4 NDUFS5 NDUFS6 NDUFS7 NDUFS8 NDUFV1 NDUFV2 NECAB2 NECAP1 NEDD4 NEDD4L NEFM NEGR1 NFASC NFU1 NGEF NHERF1 NIPSNAP1 NIPSNAP2 NIPSNAP3B NIT2 NLN NMRAL1 NMT1 NOLC1 NOMO1 NONO NOP56 NOVA2 NPC2 NPEPPS NPLOC4 NPM1 NPTN NPTXR NRAS NRBP1 NRDC NRP1 NRXN1 NSDHL NSF NSFL1C NT5C3B NT5DC3 NTRK3 NUCB1 NUCB2 NUCLEOLIN NUDC NUDT16L1 NUDT2 NUDT21 NUDT3 NUMBL NUTF2 OAT OCIAD1 OCIAD2 OGA OGDH OGDHL OGT OLA1 OPA1 OPA3 OPCML OPLAH OSBP OSBPL1A OSBPL2 OSBPL8 OSBPL9 OSTC OSTF1 OTUB1 OXA1L OXCT1 OXR1 OXSR1 P4HB PA2G4 PABPC1 PACS1 PACSIN1 PAFAH1B1 PAFAH1B2 PAFAH1B3 PAICS PAIP1 PAK1 PAK2 PALM PALM2AKAP2 PAM PANX1 PARK7 PCBP1 PCBP2 PCBP3 PCCA PCCB PCDH1 PCMT1 PCYOX1 PCYOX1L PCYT2 PDAP1 PDCD10 PDCD5 PDCD6 PDCD6IP PDE1A PDHA1 PDHB PDHX PDIA3 PDIA4 PDIA6 PDK1 PDK3 PDPR PDXK PDXP PEA15 PEBP1 PELP1 PEPD PEX14 PEX5 PFDN1 PFDN2 PFDN4 PFDN5 PFKL PFKM PFKP PFN1 PFN2 PGAM1 PGAM5 PGAP1 PGD PGK1 PGLS PGM1 PGM2L1 PGRMC1 PGRMC2 PHB1 PHB2 PHGDH PHYHIP PHYHIPL PICALM PICK1 PIGS PIH1D1 PIK3R1 PIN1 PIP4K2B PIP4P1 PITHD1 PITPNA PITPNC1 PITPNM1 PITPNM2 PKLR PKM PKN1 PKP2 PKP4 PLA2G7 PLAA PLBD2 PLCB1 PLD3 PLEKHH3 PLGRKT PLP1 PLPBP PLPP3 PLPPR1 PLPPR3 PLPPR4 PLXNA1 PLXNA4 PLXNB2 PMM1 PMPCA PMPCB PNP PNPLA8 POLDIP2 POR PPA1 PPA2 PPFIA2 PPFIA3 PPIA PPIB PPID PPM1A PPM1B PPM1E PPM1H PPM1L PPME1 PPP1CA PPP1CB PPP1CC PPP1R21 PPP1R7 PPP1R9A PPP1R9B PPP2R1A PPP2R2A PPP2R5A PPP2R5C PPP2R5D PPP2R5E PPP3CA PPP3CB PPP3R1 PPP5C PPP6C PPP6R1 PRAF2 PRDX1 PRDX2 PRDX3 PRDX4 PRDX5 PRDX6 PREB PREP PREPL PRKACA PRKACB PRKAG2 PRKAR1A PRKAR1B PRKAR2A PRKAR2B PRKCA PRKCE PRKCG PRKCSH PRKG1 PRKRA PRMT1 PRMT5 PRMT8 PRPF18 PRPSAP1 PRPSAP2 PRRT1 PRUNE1 PRXL2A PRXL2B PSAP PSAT1 PSD PSD3 PSIP1 PSMA1 PSMA2 PSMA3 PSMA4 PSMA6 PSMA7 PSMB1 PSMB2 PSMB3 PSMB4 PSMB5 PSMB6 PSMB7 PSMC1 PSMC2 PSMC3 PSMC4 PSMC5 PSMC6 PSMD1 PSMD11 PSMD12 PSMD13 PSMD14 PSMD2 PSMD3 PSMD4 PSMD5 PSMD6 PSMD7 PSMD8 PSMD9 PSME1 PSME2 PSME3 PSMG1 PSPC1 PSPH PTBP1 PTBP2 PTCD3 PTGES2 PTGES3 PTGR3 PTMA PTMS PTPA PTPN1 PTPRA PTPRD PTPRE PTPRS PTRH2 PURA PURB PURG PYCR2 PYCR3 PYGB QDPR QTRT2 RAB10 RAB11B RAB12 RAB14 RAB18 RAB1A RAB1B RAB21 RAB23 RAB2A RAB2B RAB33B RAB35 RAB39B RAB3A RAB3B RAB3C RAB3D RAB3IP RAB4A RAB4B RAB5A RAB5B RAB5C RAB6A RAB6B RAB7A RAB8A RAB9B RABEP1 RABGAP1 RABGAP1L RABGGTA RAC1 RAC3 RACK1 RAD23B RALA RALY RAN RANBP1 RANBP3 RANGAP1 RAP1A RAP1B RAP1GDS1 RAP2A RAP2B RARS1 RASA1 RBBP7 RBM14 RBM3 RBMX RBMXL1 RCC1 RCN1 RCN2 RDH11 RDH12 RDH14 RDX REEP2 REEP5 RER1 REXO2 RGS6 RGS7 RHEB RHOA RHOB RHOT1 RIC8A RIDA RMDN1 RMDN3 RNF14 RNH1 RO60 ROGDI RPH3A RPL10 RPL10A RPL12 RPL13 RPL13A RPL14 RPL17 RPL18 RPL18A RPL22 RPL23 RPL23A RPL24 RPL26 RPL27 RPL27A RPL3 RPL30 RPL31 RPL34 RPL35 RPL35A RPL36 RPL36A RPL38 RPL4 RPL5 RPL6 RPL7 RPL7A RPL8 RPL9 RPLP0 RPLP1 RPLP2 RPN1 RPN2 RPS10 RPS11 RPS12 RPS13 RPS14 RPS15A RPS16 RPS17 RPS19 RPS20 RPS21 RPS23 RPS24 RPS25 RPS26 RPS27 RPS28 RPS3 RPS3A RPS4X RPS5 RPS6 RPS8 RPS9 RPSA RRAS2 RSU1 RTCB RTN1 RTN3 RTN4 RUFY2 RUFY3 RUNDC3A RUVBL1 RUVBL2 RWDD1 SACM1L SAFB SAMM50 SAR1A SARM1 SARNP SCAI SCAMP1 SCAMP3 SCAMP5 SCARB2 SCCPDH SCFD1 SCG2 SCN2B SCN3B SCP2 SCPEP1 SCRN1 SDC3 SDHA SDHB SDHC SEC11A SEC13 SEC22B SEC23A SEC24B SEC31A SEC61A1 SEC61A2 SEPTIN11 SEPTIN3 SEPTIN4 SEPTIN5 SEPTIN6 SEPTIN7 SEPTIN8 SEPTIN9 SERBP1 SESTD1 SET SEZ6L SF3A3 SF3B1 SF3B2 SF3B3 SFPQ SFXN1 SFXN3 SFXN5 SGIP1 SGTA SH3BGRL SH3GL1 SH3GL2 SH3GLB1 SH3GLB2 SHMT2 SHTN1 SIRPA SIRT2 SKP1 SLC12A5 SLC12A9 SLC16A1 SLC1A1 SLC1A2 SLC1A3 SLC1A4 SLC22A17 SLC25A1 SLC25A11 SLC25A12 SLC25A13 SLC25A20 SLC25A22 SLC25A3 SLC25A31 SLC25A4 SLC25A42 SLC25A5 SLC27A1 SLC27A4 SLC2A1 SLC2A3 SLC32A1 SLC3A2 SLC4A10 SLC6A1 SLC6A11 SLC6A17 SLC7A5 SLC8A1 SLC8A2 SLC9A6 SMAP1 SMAP2 SMARCB1 SMARCC2 SMCHD1 SMG1 SMPD1 SMPD3 SMURF1 SMYD5 SNAP25 SNAP29 SNAP47 SNAP91 SNCA SNCB SND1 SNF8 SNRPA SNRPA1 SNRPD1 SNRPD2 SNRPD3 SNRPE SNU13 SNX1 SNX12 SNX2 SNX3 SNX30 SNX4 SNX6 SOD1 SOD2 SORBS1 SORCS2 SORT1 SPCS2 SPCS3 SPR SPRYD4 SPRYD7 SPTAN1 SPTBN1 SQLE SRCIN1 SRGAP2 SRGAP3 SRI SRM SRP54 SRP68 SRPK2 SRR SRSF1 SRSF2 SRSF3 SRSF7 SSB SSBP1 SSR1 SSR4 SSRP1 ST13 STAM STIP1 STK25 STMN1 STMN2 STMN3 STOM STOML2 STRAP STRIP1 STRN STRN3 STRN4 STT3A STUB1 STX12 STX17 STX1A STX1B STX6 STX7 STXBP1 STXBP5 SUCLA2 SUCLG1 SUGT1 SULT4A1 SURF4 SV2A SV2B SYN1 SYN2 SYNCRIP SYNGAP1 SYNGR1 SYNGR3 SYNJ1 SYP SYT1 SYT12 SYT5 TAGLN3 TALDO1 TAMM41 TAOK2 TARDBP TARS1 TBC1D24 TBCB TBCC TBXT TCEA1 TCEAL5 TCERG1 TCP1 TECR TFG TFRC THEM4 THNSL1 THOP1 THUMPD1 THY1 TIAL1 TIMM44 TIMM50 TIPRL TKFC TKT TM9SF2 TM9SF3 TM9SF4 TMED10 TMED4 TMED7 TMED9 TMEM109 TMEM11 TMEM126A TMEM14C TMEM33 TMEM35A TMEM65 TMOD2 TMPO TMX1 TMX2 TMX3 TMX4 TNPO1 TNPO2 TOLLIP TOM1L2 TOMM20 TOMM34 TOMM40 TOMM40L TOMM70 TOP2B TPD52 TPD52L2 TPI1 TPM1 TPM3 TPM4 TPP1 TPP2 TPPP TPT1 TRA2B TRAP1 TRAPPC3 TRAPPC5 TRIM2 TRIM28 TRIM3 TRIM32 TRIM46 TRNT1 TSC1 TSFM TSG101 TSN TSNAX TST TTC1 TTC9 TTLL12 TTYH1 TUBA1A TUBA4A TUBB TUBB2A TUBB2B TUBB3 TUBB4A TUBB4B TUBB6 TUSC3 TWF1 TWF2 TXN TXNDC12 TXNDC17 TXNDC5 TXNDC9 TXNL1 TXNRD1 TXNRD2 U2AF2 UAP1L1 UBA1 UBA3 UBA5 UBAP2L UBE2I UBE2K UBE2L3 UBE2M UBE2N UBE2V2 UBE4B UBFD1 UBQLN2 UBXN1 UCHL1 UCHL3 UCHL5 UFC1 UGGT1 UGP2 UPF1 UQCC1 UQCRB UQCRC1 UQCRC2 UQCRFS1 UQCRH UQCRQ UROS USO1 USP10 USP14 USP15 USP20 USP46 USP5 USP7 USP9X VAMP2 VAPA VAPB VARS1 VAT1 VAT1L VBP1 VCP VDAC1 VDAC2 VDAC3 VGF VIM VKORC1L1 VPS11 VPS16 VPS26A VPS26B VPS28 VPS29 VPS33A VPS35 VPS36 VPS45 VPS4A VPS50 VPS51 VPS52 VPS53 VSNL1 VTA1 VTI1B WARS1 WASF1 WASF3 WASL WBP2 WDR1 WDR13 WDR18 WDR37 WDR47 WDR5 WDR7 WDR77 WRN XPNPEP1 XPO1 XPO5 YARS1 YIF1B YKT6 YWHAB YWHAE YWHAG YWHAH YWHAQ YWHAZ ZC2HC1A ZFR

Column: 41380_2019_436_MOESM5_ESM.xlsx-Tcf4-Unnamed_0
Caption: samples, 2570 in Tcf4 knockdown samples, and 2561 in Top3b knockdown samples (Supplementary Table **S4**)  Supplementary Table S4
Genes (2452): AACS AAK1 AARS1 ABAT ABCA3 ABCB6 ABCB7 ABCD3 ABCE1 ABCF1 ABHD10 ABHD11 ABHD12 ABHD16A ABHD6 ABI1 ABI2 ABR ABRACL ABRAXAS2 ACAA2 ACACA ACAD8 ACAD9 ACADL ACADM ACADSB ACADVL ACAP2 ACAT1 ACAT2 ACBD3 ACBD6 ACIN1 ACLY ACO1 ACO2 ACOT1 ACOT13 ACOT2 ACOT7 ACOT9 ACOX1 ACP1 ACP2 ACSBG1 ACSF2 ACSL1 ACSL4 ACSL6 ACSS2 ACTB ACTBL2 ACTG1 ACTG2 ACTN1 ACTN4 ACTR10 ACTR1A ACTR1B ACTR2 ACTR3 ADAM22 ADAM23 ADAP1 ADCK1 ADCY9 ADD1 ADD2 ADD3 ADGRG1 ADGRL1 ADGRL3 ADH5 ADPRH ADPRS ADSL ADSS2 AFAP1 AFDN AFG3L2 AGAP1 AGAP2 AGAP3 AGFG1 AGK AGO3 AGPAT1 AGPAT3 AGPAT4 AGPAT5 AGPS AHCY AHCYL1 AHCYL2 AHSA1 AIFM1 AIMP1 AIMP2 AIP AK1 AK2 AK3 AK4 AK5 AKR1A1 AKR1B1 AKR1E2 AKR7A2 AKT3 ALAD ALB ALCAM ALDH18A1 ALDH1B1 ALDH1L1 ALDH1L2 ALDH2 ALDH3A2 ALDH4A1 ALDH5A1 ALDH6A1 ALDH7A1 ALDH9A1 ALDOA ALDOC ALG2 AMER2 AMPD2 AMPH AMZ2 ANAPC2 ANK2 ANK3 ANKFY1 ANKRD46 ANKRD50 ANP32A ANP32B ANP32E ANXA2 ANXA5 ANXA6 ANXA7 AP1B1 AP1G1 AP1M1 AP1S1 AP1S2 AP2A1 AP2A2 AP2B1 AP2M1 AP2S1 AP3B2 AP3D1 AP3M1 AP3M2 AP3S1 AP3S2 APBA1 APBB1 APC APEX1 API5 APLP2 APMAP APOE APOO APOOL APP APPL1 APRT AQP4 ARAF ARCN1 ARF4 ARF5 ARF6 ARFGAP1 ARFGEF1 ARFGEF3 ARFIP2 ARHGAP1 ARHGAP21 ARHGAP23 ARHGAP26 ARHGAP35 ARHGDIA ARHGEF12 ARHGEF2 ARHGEF7 ARL1 ARL15 ARL2 ARL3 ARL6 ARL6IP5 ARL8A ARL8B ARMC1 ARMC10 ARMC6 ARMC8 ARMCX3 ARPC1A ARPC2 ARPC3 ARPC4 ARPC5 ARPC5L ARRB1 ARVCF ASAH1 ASAP2 ASNS ASPH ASRGL1 ASTN1 ATAD1 ATAT1 ATCAY ATG3 ATG7 ATG9A ATIC ATL1 ATP13A1 ATP1A1 ATP1A2 ATP1A3 ATP1B1 ATP1B2 ATP2A2 ATP2B1 ATP2B2 ATP2B3 ATP2B4 ATP5F1A ATP5F1B ATP5F1C ATP5F1D ATP5ME ATP5MF ATP5MG ATP5MJ ATP5MK ATP5PB ATP5PO ATP6AP1 ATP6AP2 ATP6V0A1 ATP6V0C ATP6V0D1 ATP6V1A ATP6V1B2 ATP6V1C1 ATP6V1D ATP6V1E1 ATP6V1F ATP6V1G1 ATP6V1G2 ATP6V1H ATP8A1 ATP9A ATXN10 AUH AVL9 B3GAT3 BAG2 BAG5 BAG6 BAIAP2 BASP1 BAX BCAT1 BCKDHA BCKDHB BCL2L1 BCL2L13 BCS1L BDH1 BIN1 BLMH BLVRA BMPR2 BPHL BPNT1 BRAF BRI3BP BRSK1 BSG BUB3 BZW1 BZW2 C1QBP C2CD2L C3 CAB39 CAB39L CACNA2D1 CACNA2D3 CACNB1 CACNB3 CACYBP CADM1 CADM2 CADM3 CADM4 CADPS CALB1 CALB2 CALM1 CALR CALU CAMK1 CAMK1D CAMK2A CAMK2B CAMK2D CAMK2G CAMK4 CAMKK2 CAMKV CAMSAP3 CAND1 CANX CAP1 CAP2 CAPN2 CAPN5 CAPNS1 CAPRIN1 CAPZA1 CAPZA2 CAPZB CARM1 CARS1 CASK CASKIN1 CASP3 CAT CBR1 CBR3 CBR4 CBX3 CC2D1A CCAR1 CCDC158 CCDC177 CCDC22 CCDC47 CCDC92 CCS CCT2 CCT3 CCT4 CCT5 CCT6A CCT7 CCT8 CD200 CD47 CD81 CDC37 CDC42 CDC42BPA CDC42BPB CDC50A CDC5L CDH13 CDH2 CDIPT CDK16 CDK5 CDS2 CELF2 CELF4 CELF5 CENPV CEP170 CFAP20 CFL1 CFL2 CHCHD3 CHD5 CHL1 CHMP3 CHMP7 CHN1 CHP1 CIRBP CISD1 CKAP4 CKAP5 CKB CLASP1 CLASP2 CLCN3 CLCN6 CLINT1 CLIP1 CLIP2 CLPP CLPX CLTA CLTC CLU CLVS1 CMAS CMIP CMPK1 CNDP2 CNN3 CNOT1 CNOT7 CNPY2 CNRIP1 CNTN1 COA7 COASY COMMD2 COMMD3 COMTD1 COPA COPB1 COPB2 COPE COPG1 COPG2 COPS2 COPS3 COPS4 COPS5 COPS6 COPS7A COPS8 COPZ1 CORO1A CORO1B CORO1C CORO2B COTL1 COX4I1 COX5A COX5B COX6B1 COX6C COXFA4 CPD CPE CPLX2 CPNE1 CPNE2 CPNE4 CPNE7 CPNE8 CPSF6 CPSF7 CPT1C CRAT CRK CRKL CRMP1 CRNKL1 CROCC CRTAC1 CRYM CRYZ CRYZL1 CS CSDE1 CSE1L CSHL1 CSK CSNK1A1 CSNK1D CSNK1E CSNK1G1 CSNK2A1 CSNK2A2 CSNK2B CST3 CSTB CSTF2 CTBP1 CTBP2 CTNNA1 CTNNA2 CTNNB1 CTNND1 CTNND2 CTSB CTSD CTTN CTTNBP2 CUL1 CUL2 CUL3 CUL4B CUL5 CXADR CYB5A CYB5B CYB5R1 CYB5R3 CYC1 CYFIP1 CYFIP2 CYP46A1 CYP51A1 CYRIA CYRIB CYTH2 DAAM1 DAD1 DAP3 DARS1 DBI DBN1 DBNL DBT DCAF7 DCAKD DCC DCLK1 DCLK2 DCTN1 DCTN2 DCTN3 DCTN4 DCTN5 DCTN6 DCUN1D1 DCX DDAH1 DDAH2 DDB1 DDOST DDT DDX1 DDX17 DDX39B DDX3X DDX42 DDX5 DDX6 DECR1 DERL1 DGKB DGKE DGUOK DHCR24 DHCR7 DHODH DHRS1 DHRS7B DHX15 DHX30 DHX9 DIP2B DIP2C DIRAS1 DIRAS2 DLAT DLC1 DLD DLG1 DLG2 DLG3 DLG4 DLGAP1 DLGAP4 DLST DMAC2L DMTN DMXL2 DNAJA1 DNAJA2 DNAJA3 DNAJA4 DNAJB1 DNAJB11 DNAJB6 DNAJC10 DNAJC11 DNAJC3 DNAJC5 DNAJC6 DNAJC7 DNER DNM1 DNM1L DNM2 DNM3 DNMT3A DNPEP DOCK11 DOCK4 DOCK7 DOCK9 DPM1 DPP3 DPP6 DPYSL2 DPYSL3 DPYSL4 DPYSL5 DR1 DRG1 DRG2 DSTN DTD1 DTNA DTYMK DUSP3 DYNC1H1 DYNC1I1 DYNC1I2 DYNC1LI1 DYNC1LI2 DYNLL2 DYNLRB1 DYNLT1 DYRK1A ECHS1 ECI1 ECI2 EDF1 EDIL3 EEA1 EEF1A1 EEF1A2 EEF1D EEF1E1 EEF1G EEF2 EFHD2 EFR3B EFTUD2 EHD1 EHD3 EIF2B3 EIF2B4 EIF2B5 EIF2S1 EIF2S2 EIF3A EIF3B EIF3C EIF3D EIF3E EIF3F EIF3G EIF3I EIF3K EIF3L EIF3M EIF4A1 EIF4A2 EIF4B EIF4E EIF4G1 EIF4G2 EIF4H EIF5 EIF5A EIF5B EIF6 EIPR1 ELAVL1 ELAVL2 ELAVL3 ELAVL4 ELFN2 ELMO2 ELOB ELOC ELP1 EMB EMC1 EMC10 EMC2 EMC4 EMC7 EMC8 EML2 EML4 ENDOD1 ENO1 ENO2 ENOPH1 ENTPD2 ENTPD6 ENY2 EPB41L2 EPB41L3 EPDR1 EPHA4 EPHB2 EPHX1 EPM2AIP1 EPN1 EPN2 EPN3 EPRS1 EPS15L1 EPS8 ERC1 ERC2 ERGIC1 ERH ERI3 ERLEC1 ERLIN2 ERMP1 ERO1A ERP29 ERP44 ESD ETF1 ETFA ETFB ETFDH EVI5L EWSR1 EXOC1 EXOC2 EXOC3 EXOC4 EXOC5 EXOC6B EXOC7 EXOC8 EXOG EXOSC4 EZR FAABTP FAAH FABP3 FABP5 FABP7 FADS1 FADS2 FAF1 FAF2 FAHD1 FAM120C FAM162A FAM169A FAM171A2 FAM177A1 FAM3C FARP1 FARSA FARSB FASN FAU FBH1 FBL FBXL16 FBXL20 FBXO2 FBXO41 FDPS FDXR FH FHL1 FIS1 FKBP1A FKBP2 FKBP3 FKBP4 FKBP8 FLII FLOT1 FLOT2 FMR1 FNTB FRMD4B FRRS1L FSCN1 FSD1 FSD1L FUBP1 FUNDC2 FUS FXYD6 FXYD7 FYN G3BP2 GAA GABARAPL2 GABBR1 GABBR2 GABRA2 GABRA5 GABRB3 GABRG2 GAD1 GAK GALNT2 GAN GANAB GAP43 GAPDH GAPVD1 GART GAS7 GATAD2B GATD1 GBA1 GCAT GCDH GCLC GCLM GCN1 GDA GDAP1 GDAP1L1 GDAP2 GDE1 GDI1 GDI2 GDPD1 GET1 GET3 GFAP GFM1 GFM2 GFUS GGA1 GGA3 GGPS1 GGT7 GIT1 GLB1 GLG1 GLIPR2 GLO1 GLOD4 GLRX GLRX3 GLS GLUD1 GLUL GLYR1 GM2A GMDS GMFB GMPS GNA11 GNA13 GNAI1 GNAI2 GNAI3 GNAO1 GNAQ GNAS GNAZ GNB1 GNB2 GNB5 GNL1 GNPDA1 GNS GOLGA3 GOLGA7B GOLM2 GOLT1B GOT1 GOT2 GPAA1 GPC1 GPD1L GPD2 GPHN GPI GPM6A GPM6B GPRIN1 GPS1 GPSM1 GPX4 GRAMD1B GRB2 GRIA1 GRIA2 GRIA3 GRIN1 GRIN2B GRIP1 GRIPAP1 GRK2 GRM5 GRPEL1 GRSF1 GSK3A GSK3B GSPT1 GSR GSTA4 GSTM1 GSTM5 GSTO1 GSTP1 GSTZ1 GTPBP1 GUCY1B1 GUK1 H1-0 H1-1 H1-10 H1-2 H1-3 H1-4 H1-5 H4C1 HACD3 HADH HADHA HADHB HAGH HAGHL HARS1 HARS2 HCCS HDAC2 HDAC6 HDHD2 HDLBP HEXA HEXB HGS HIBADH HIBCH HINT1 HINT2 HINT3 HIP1 HIP1R HK1 HMG20A HMGB1 HMGCL HMGCS1 HMOX2 HNRNPA0 HNRNPA1 HNRNPA2B1 HNRNPA3 HNRNPAB HNRNPC HNRNPD HNRNPDL HNRNPF HNRNPH1 HNRNPH2 HNRNPH3 HNRNPK HNRNPL HNRNPLL HNRNPM HNRNPR HNRNPU HNRNPUL2 HOMER1 HOOK3 HP1BP3 HPCA HPCAL1 HPRT1 HRAS HS2ST1 HSD17B10 HSD17B11 HSD17B12 HSD17B4 HSD17B7 HSD17B8 HSDL1 HSP90AA1 HSP90AB1 HSP90B1 HSPA12A HSPA13 HSPA2 HSPA4 HSPA4L HSPA5 HSPA8 HSPA9 HSPBP1 HSPD1 HSPE1 HSPH1 HTRA2 HYOU1 IARS1 IARS2 ICA1 ICAM5 IDE IDH1 IDH2 IDH3A IDH3B IDH3G IDI1 IGSF21 IGSF3 IGSF8 IK ILF2 ILF3 IMMT IMPA1 IMPDH2 INA INPP1 INPP4A INPP5F IPO4 IPO5 IPO7 IPO9 IQSEC1 IQSEC2 IRF2BPL IRGQ ISCA2 ISLR2 ISOC1 IST1 ITFG1 ITGA6 ITGAV ITGB1 ITGB6 ITM2B ITM2C ITPA ITSN1 IVD JAKMIP2 KALRN KARS1 KATNAL1 KBTBD11 KCNA1 KCNA4 KCNAB2 KCND3 KCNMA1 KCNQ2 KCTD12 KDSR KHDRBS1 KHDRBS3 KHSRP KIDINS220 KIF13B KIF1A KIF21A KIF21B KIF2A KIF3A KIF3B KIF5B KIF5C KIFAP3 KLC1 KLC2 KMT5C KPNA3 KPNA4 KPNB1 KRAS KRT1 KRT10 KRT2 KRT5 KRT78 KRT79 KTN1 L1CAM LACTB LAMP1 LAMP2 LAMTOR1 LAMTOR2 LAMTOR3 LAMTOR4 LAMTOR5 LANCL1 LANCL2 LAP3 LARP1 LARS1 LASP1 LCLAT1 LCMT1 LDHA LDHB LETM1 LGALSL LGI1 LHPP LIN7A LIN7C LINGO1 LMAN1 LMAN2 LMAN2L LMBRD1 LMNA LMNB1 LMNB2 LNPEP LONP1 LONP2 LRFN1 LRP1 LRPAP1 LRPPRC LRRC47 LRRC4B LRRC57 LRRC59 LRRC73 LRRC8A LRRFIP1 LSAMP LSM12 LSM2 LSM6 LSS LTA4H LXN LY6H LYPLA2 LYRM4 LYSMD1 LZIC MACF1 MACROD2 MACROH2A1 MACROH2A2 MADD MAGED1 MAGI2 MAL2 MAN2A2 MANF MAOA MAOB MAP1A MAP1B MAP1LC3A MAP1LC3B MAP1S MAP2 MAP2K1 MAP2K4 MAP2K6 MAP4 MAP4K5 MAP6 MAP7D1 MAPK1 MAPK15 MAPK3 MAPK8 MAPK8IP3 MAPK9 MAPRE1 MAPRE2 MAPRE3 MAPT MARCHF2 MARCHF5 MARCKS MARCKSL1 MARK1 MARK2 MARK3 MAT2A MAT2B MATK MATR3 MBLAC2 MBOAT7 MCAT MCCC1 MCCC2 MCTS1 MCU MDH1 MDH2 MDP1 ME1 ME2 MECP2 MECR MEMO1 MESD MEST METAP2 MFF MFGE8 MFN2 MGST3 MICOS13 MICU1 MICU3 MIF MIMS1 MINK1 MINPP1 MLEC MMAB MMS19 MMUT MNMIP1 MOB4 MOCS3 MOGS MON2 MPC1 MPC2 MPDU1 MPP2 MPRIP MPST MRAS MRPL1 MRPL10 MRPL11 MRPL12 MRPL14 MRPL15 MRPL21 MRPL22 MRPL37 MRPL38 MRPL39 MRPL4 MRPL41 MRPL44 MRPL45 MRPL46 MRPL49 MRPL55 MRPL58 MRPL9 MRPS16 MRPS17 MRPS21 MRPS22 MRPS23 MRPS27 MRPS28 MRPS30 MRPS33 MRPS35 MRPS9 MT-ND1 MTA1 MTAP MTCH1 MTCH2 MTCL3 MTDH MTFR1L MTHFD1 MTHFD1L MTMR9 MTOR MTPN MTX1 MTX2 MVD MVK MYBBP1A MYEF2 MYG1 MYH10 MYH14 MYH9 MYL12B MYL6 MYLK MYO18A MYO5A NACA NACAD NADK2 NAE1 NAGA NAGK NAMPT NANS NAP1L1 NAP1L4 NAPA NAPB NAPG NARS1 NAT10 NAV1 NAXD NAXE NBEA NCALD NCAM1 NCAM2 NCDN NCEH1 NCK2 NCKAP1 NCKIPSD NCLN NCOA5 NCS1 NCSTN NDEL1 NDRG1 NDRG2 NDRG3 NDRG4 NDUFA10 NDUFA11 NDUFA12 NDUFA13 NDUFA2 NDUFA3 NDUFA5 NDUFA6 NDUFA8 NDUFA9 NDUFAF1 NDUFAF7 NDUFB10 NDUFB11 NDUFB3 NDUFB4 NDUFB5 NDUFB6 NDUFB8 NDUFB9 NDUFC2 NDUFS1 NDUFS2 NDUFS3 NDUFS4 NDUFS5 NDUFS7 NDUFS8 NDUFV1 NDUFV2 NECAB2 NECAP1 NECTIN1 NEDD4 NEDD4L NEFM NEGR1 NENF NEO1 NFASC NFU1 NGEF NHERF1 NIF3L1 NIPA1 NIPSNAP1 NIPSNAP2 NIPSNAP3B NISCH NIT2 NKIRAS2 NLGN2 NLGN3 NLN NME3 NMRAL1 NMT1 NOLC1 NOMO1 NONO NOP2 NOP56 NOP58 NOS1 NOVA2 NPC1 NPC2 NPEPPS NPLOC4 NPM1 NPTN NPTX1 NPTXR NRAS NRBP1 NRCAM NRDC NRP1 NRP2 NRXN1 NRXN2 NSDHL NSF NSFL1C NT5C3B NT5DC3 NTM NTRK3 NUCB1 NUCB2 NUCLEOLIN NUDC NUDCD3 NUDT16L1 NUDT2 NUDT21 NUDT3 NUMBL NUP155 NUP210 NUP62 NUP93 NUTF2 OAT OCIAD1 OCIAD2 OGA OGDH OGDHL OGFR OGT OLA1 OLFM1 OPA1 OPA3 OPCML OSBP OSBPL1A OSBPL2 OSBPL6 OSBPL8 OSBPL9 OSTC OTUB1 OTUD6B OXA1L OXCT1 OXR1 OXSR1 P4HB PA2G4 PABPC1 PACS1 PACS2 PACSIN1 PAFAH1B1 PAFAH1B2 PAFAH1B3 PAICS PAIP1 PAK1 PAK2 PAK3 PALM PALM2AKAP2 PAM PANX1 PARK7 PCBP1 PCBP2 PCBP3 PCCA PCCB PCDH1 PCK2 PCMT1 PCSK1N PCSK2 PCYOX1 PCYOX1L PCYT2 PDAP1 PDCD10 PDCD4 PDCD5 PDCD6 PDCD6IP PDE10A PDE1A PDE2A PDE6D PDHA1 PDHB PDHX PDIA3 PDIA4 PDIA6 PDK1 PDK2 PDK3 PDP1 PDPK1 PDPR PDXDC1 PDXK PDXP PEA15 PEBP1 PEF1 PELP1 PEPD PEX14 PEX5 PFDN1 PFDN2 PFDN4 PFDN5 PFKL PFKM PFKP PFN1 PFN2 PGAM1 PGAM5 PGAP1 PGD PGK1 PGLS PGM1 PGM2L1 PGM3 PGP PGRMC1 PGRMC2 PHB1 PHB2 PHGDH PHPT1 PHYHIP PHYHIPL PI4KA PICALM PICK1 PIGS PIK3R1 PIK3R4 PIN1 PIP4K2B PIP4K2C PIP4P1 PIP5K1C PITHD1 PITPNA PITPNB PITPNM1 PITPNM2 PKLR PKM PKN1 PKP4 PLA2G7 PLAA PLBD2 PLCB1 PLCD1 PLCL2 PLD3 PLEKHH3 PLGRKT PLPBP PLPP3 PLPPR1 PLPPR2 PLPPR3 PLPPR4 PLS3 PLXNA1 PLXNA4 PLXNB2 PMM1 PMPCA PMPCB PNPLA8 POLDIP2 POLDIP3 POLR2G POR PPA1 PPA2 PPFIA2 PPFIA3 PPIA PPIB PPID PPIH PPM1A PPM1B PPM1E PPM1H PPM1L PPME1 PPP1CA PPP1CB PPP1CC PPP1R21 PPP1R7 PPP1R9A PPP1R9B PPP2R1A PPP2R2A PPP2R5A PPP2R5B PPP2R5C PPP2R5D PPP2R5E PPP3CA PPP3CB PPP3R1 PPP4C PPP5C PPP6C PPP6R1 PPP6R3 PPT1 PRAF2 PRDX1 PRDX2 PRDX3 PRDX4 PRDX5 PRDX6 PREB PREP PREX2 PRKAA1 PRKACA PRKACB PRKAG2 PRKAR1A PRKAR1B PRKAR2A PRKAR2B PRKCA PRKCE PRKCG PRKCSH PRKRA PRMT1 PRMT5 PRMT8 PRNP PRPF19 PRPF6 PRPF8 PRPSAP1 PRPSAP2 PRRT1 PRUNE1 PRXL2A PRXL2B PSAP PSAT1 PSD PSD3 PSIP1 PSMA1 PSMA2 PSMA3 PSMA4 PSMA6 PSMA7 PSMB1 PSMB2 PSMB3 PSMB4 PSMB5 PSMB6 PSMB7 PSMC1 PSMC2 PSMC3 PSMC4 PSMC5 PSMC6 PSMD1 PSMD11 PSMD12 PSMD13 PSMD14 PSMD2 PSMD3 PSMD4 PSMD5 PSMD6 PSMD7 PSMD8 PSMD9 PSME1 PSME2 PSME3 PSMF1 PSMG1 PSPC1 PTBP1 PTBP2 PTCD3 PTGES2 PTGES3 PTGR3 PTK2 PTK2B PTMA PTMS PTPA PTPN1 PTPN11 PTPN23 PTPN9 PTPRA PTPRD PTPRE PTPRF PTPRN PTPRN2 PTPRS PTRH2 PURA PURB PURG PYCR2 PYCR3 PYGB QDPR QTRT2 RAB10 RAB11B RAB11FIP5 RAB12 RAB14 RAB18 RAB1A RAB1B RAB21 RAB23 RAB24 RAB2A RAB2B RAB30 RAB31 RAB33B RAB39B RAB3A RAB3B RAB3C RAB3D RAB4A RAB4B RAB5A RAB5B RAB5C RAB6A RAB6B RAB7A RAB8A RAB9B RABEP1 RABGAP1 RABGAP1L RABGGTA RABIF RAC1 RAC3 RACK1 RAD23B RALA RALB RALY RAN RANBP1 RANBP3 RANBP9 RANGAP1 RAP1A RAP1B RAP1GAP RAP1GDS1 RAP2A RAP2B RAPGEF2 RAPGEF4 RARS1 RASA1 RASA3 RBBP7 RBM14 RBM25 RBM3 RBM39 RBMX RBMXL1 RCC1 RCN1 RCN2 RDH11 RDH12 RDH13 RDH14 RDX REEP2 REEP5 RER1 REXO2 RGS6 RGS7 RHEB RHOA RHOB RHOT1 RIC8A RIDA RIMS1 RIPOR1 RIT2 RMDN1 RMDN3 RNF11 RNF14 RNF141 RNF214 RNH1 RNMT RO60 ROCK2 ROGDI RP2 RPH3A RPL10 RPL10A RPL12 RPL13 RPL13A RPL14 RPL17 RPL18 RPL18A RPL22 RPL23 RPL23A RPL24 RPL26 RPL27 RPL27A RPL28 RPL3 RPL30 RPL31 RPL32 RPL34 RPL35 RPL35A RPL36 RPL38 RPL4 RPL5 RPL6 RPL7 RPL7A RPL8 RPL9 RPLP0 RPLP1 RPLP2 RPN1 RPN2 RPS10 RPS11 RPS12 RPS13 RPS14 RPS15A RPS16 RPS17 RPS19 RPS2 RPS20 RPS21 RPS23 RPS25 RPS26 RPS27 RPS28 RPS3 RPS3A RPS4X RPS5 RPS6 RPS8 RPS9 RPSA RRAS2 RRBP1 RSU1 RTCB RTN1 RTN3 RTN4 RUFY3 RUNDC3A RUNDC3B RUVBL1 RUVBL2 RWDD1 SACM1L SAFB SAMM50 SAR1A SARM1 SARNP SBF1 SCAI SCAMP1 SCAMP2 SCAMP3 SCAMP5 SCARB2 SCCPDH SCFD1 SCG2 SCN2B SCN3B SCO2 SCP2 SCPEP1 SCRN1 SCYL2 SDC3 SDHA SDHB SDHC SDR39U1 SEC11A SEC11C SEC13 SEC22B SEC23A SEC24B SEC24C SEC31A SEC61A2 SEPTIN11 SEPTIN3 SEPTIN4 SEPTIN5 SEPTIN6 SEPTIN7 SEPTIN8 SEPTIN9 SERBP1 SERPINE2 SERPINH1 SESTD1 SET SEZ6L SF3A1 SF3A3 SF3B1 SF3B2 SF3B3 SFPQ SFXN1 SFXN3 SFXN5 SGIP1 SGPL1 SGTA SGTB SH3BGRL SH3BGRL3 SH3GL1 SH3GL2 SH3GLB1 SH3GLB2 SH3KBP1 SHISA4 SHISA6 SHMT2 SHOC2 SHTN1 SIDT2 SIK3 SIRPA SIRT2 SKIC8 SKP1 SLC12A2 SLC12A5 SLC12A9 SLC16A1 SLC17A7 SLC1A1 SLC1A2 SLC1A3 SLC1A4 SLC22A17 SLC25A1 SLC25A10 SLC25A11 SLC25A12 SLC25A13 SLC25A20 SLC25A22 SLC25A23 SLC25A3 SLC25A31 SLC25A4 SLC25A5 SLC27A1 SLC27A4 SLC2A1 SLC2A3 SLC2A6 SLC32A1 SLC39A10 SLC3A2 SLC44A1 SLC49A4 SLC4A10 SLC4A4 SLC4A7 SLC4A8 SLC6A1 SLC6A11 SLC6A17 SLC7A5 SLC8A1 SLC8A2 SLC9A6 SLIT1 SLIT3 SLTM SMAP1 SMAP2 SMARCA4 SMARCB1 SMARCC2 SMCHD1 SMG1 SMPD1 SMPD3 SMURF1 SMYD5 SNAP25 SNAP29 SNAP47 SNAP91 SNCA SNCB SND1 SNF8 SNPH SNRNP200 SNRNP40 SNRPA SNRPA1 SNRPD1 SNRPD2 SNRPD3 SNRPE SNRPG SNTA1 SNU13 SNX1 SNX12 SNX16 SNX2 SNX27 SNX3 SNX30 SNX32 SNX4 SNX6 SOD1 SOD2 SORBS1 SORBS2 SORCS2 SORT1 SPCS1 SPCS2 SPCS3 SPR SPRYD4 SPRYD7 SPTAN1 SPTBN1 SPTBN2 SQLE SRC SRCIN1 SRGAP2 SRGAP3 SRM SRP54 SRP72 SRPK2 SRR SRSF1 SRSF10 SRSF2 SRSF3 SRSF7 SSB SSBP1 SSR1 SSR4 SSRP1 ST13 STAM STAMBP STIM1 STIP1 STK25 STMN1 STMN2 STMN4 STOM STOML2 STRAP STRIP1 STRN STRN3 STRN4 STT3A STT3B STUB1 STX12 STX16 STX17 STX1A STX1B STX6 STX7 STX8 STXBP1 STXBP5 SUCLA2 SUCLG1 SUCLG2 SUGP2 SUGT1 SULT4A1 SURF4 SV2A SV2B SYN1 SYN2 SYNCRIP SYNGAP1 SYNGR1 SYNGR3 SYNJ1 SYP SYT1 SYT11 SYT5 SYT7 TAB1 TACC2 TACO1 TAGLN3 TALDO1 TAMM41 TAOK1 TAOK2 TARDBP TARS1 TARS3 TBC1D13 TBC1D24 TBCB TBCC TBCD TBL2 TBXT TCEA1 TCERG1 TCP1 TCP11L1 TDRKH TECPR1 TECR TEX10 TFG TFRC THEM4 THNSL1 THOC2 THOP1 THUMPD1 THY1 TIAL1 TIGAR TIMM22 TIMM23 TIMM44 TIMM50 TIMM9 TIPRL TKFC TKT TLN2 TM9SF2 TM9SF3 TM9SF4 TMCO1 TMED10 TMED2 TMED4 TMED7 TMED9 TMEM109 TMEM11 TMEM126A TMEM132A TMEM14C TMEM178B TMEM33 TMEM35A TMEM43 TMEM50B TMEM63B TMEM65 TMOD2 TMPO TMX1 TMX2 TMX3 TMX4 TNIK TNPO2 TOLLIP TOM1L2 TOMM20 TOMM22 TOMM34 TOMM40 TOMM40L TOMM70 TOP1 TOP2B TOR1AIP1 TPD52 TPD52L2 TPI1 TPM1 TPM3 TPM4 TPP1 TPP2 TPPP TPT1 TRA2B TRAP1 TRAPPC1 TRAPPC12 TRAPPC3 TRAPPC5 TRAPPC6B TRAPPC9 TRIM2 TRIM28 TRIM3 TRIM32 TRIM46 TRIO TRMT112 TRNT1 TSC22D1 TSFM TSG101 TSN TSNAX TSPAN18 TSPAN6 TST TTC1 TTC19 TTC9 TTC9B TTLL12 TTYH1 TTYH3 TUBA1A TUBA4A TUBB TUBB2A TUBB2B TUBB3 TUBB4A TUBB4B TUBB6 TUSC3 TWF1 TWF2 TXN TXNDC12 TXNDC17 TXNDC5 TXNDC9 TXNL1 TXNRD1 TXNRD2 U2AF2 UBA1 UBA3 UBA5 UBA6 UBAP2L UBE2I UBE2K UBE2L3 UBE2M UBE2N UBE2O UBE2R2 UBE2V2 UBE2Z UBE3A UBE3C UBE4A UBE4B UBFD1 UBQLN1 UBQLN2 UBR4 UBTF UBXN1 UCHL1 UCHL3 UCHL5 UFC1 UGGT1 UGP2 UNC13A UPF1 UQCC1 UQCC2 UQCR10 UQCRB UQCRC1 UQCRC2 UQCRFS1 UQCRH UQCRQ UROS USO1 USP10 USP11 USP14 USP15 USP20 USP46 USP5 USP7 USP9X VAC14 VAMP2 VAMP4 VAMP7 VAPA VAPB VARS1 VAT1 VAT1L VBP1 VCL VCP VDAC1 VDAC2 VDAC3 VGF VIM VKORC1L1 VMA21 VPS11 VPS16 VPS25 VPS26A VPS26B VPS26C VPS29 VPS33A VPS33B VPS35 VPS36 VPS39 VPS45 VPS4A VPS50 VPS51 VPS52 VPS53 VSNL1 VTA1 VTI1A VTI1B WARS1 WASF1 WBP2 WDR1 WDR13 WDR18 WDR37 WDR44 WDR47 WDR5 WDR54 WDR6 WDR7 WDR77 WFS1 WNK2 WRN XPNPEP1 XPO1 XPO5 XPO7 YARS1 YIF1B YKT6 YWHAB YWHAE YWHAG YWHAH YWHAQ YWHAZ ZBTB20 ZC2HC1A ZFR ZNF326 ZNF512 ZYG11B
